Paper: PMC9835888
Gene lists read by software from the paper's tables and supplementary files (Rummagene). Names were converted to human gene symbols, whatever the organism studied; row order is not kept.

Column: mmc1.xlsx-df_sheet-Protein_abbr
Genes (1076): AARSD1, ABHD14B, ABL1, ACAA1, ACAN, ACE2, ACP6, ACTN4, ACVRL1, ADA, ADAM15, ADAMTS13, ADGRB3, ADGRE2, ADGRG1, ADGRG2, ADM, AFP, AGR2, AGR3, AGRP, AHCY, AIF1, AIFM1, AIMP1, AKR1B1, AKT1S1, ALCAM, ALDH1A1, ALDH3A1, ALPP, AMBP, AMIGO2, AMN, ANG, ANGPT1, ANGPT2, ANGPTL1, ANGPTL3, ANGPTL4, ANGPTL7, ANPEP, ANXA1, ANXA10, ANXA11, ANXA4, AOC1, AOC3, APBB1IP, APEX1, APLP1, APOM, APP, AREG, ARG1, ARHGAP1, ARHGAP25, ARHGEF12, ARNT, ARSA, ARSB, ARTN, ASAH2, ASGR1, ATG4A, ATP6AP2, ATP6V1D, ATP6V1F, AXIN1, AXL, AZU1, B4GALT1, B4GAT1, BACH1, BAG6, BAMBI, BANK1, BCAM, BCAN, BCL2L11, BCR, BGN, BID, BIRC2, BLVRB, BOC, BRK1, BST1, BST2, BTC, BTN3A2, C1QA, C1QTNF1, C2, CA1, CA12, CA13, CA14, CA2, CA3, CA4, CA5A, CA6, CA9, CADM3, CALCA, CALCOCO1, CALR, CAMKK1, CANT1, CAPG, CARHSP1, CASP2, CASP3, CBL, CBLN4, CCDC80, CCL11, CCL13, CCL14, CCL15, CCL16, CCL17, CCL18, CCL19, CCL2, CCL20, CCL21, CCL23, CCL24, CCL25, CCL27, CCL28, CCL3, CCL4, CCL5, CCL7, CCL8, CCN1, CCT5, CD109, CD160, CD163, CD164, CD177, CD1C, CD200, CD200R1, CD207, CD209, CD22, CD244, CD27, CD274, CD28, CD2AP, CD300C, CD300E, CD300LF, CD300LG, CD302, CD33, CD38, CD4, CD40, CD40LG, CD46, CD48, CD5, CD58, CD59, CD6, CD63, CD69, CD70, CD74, CD79B, CD83, CD84, CD8A, CD93, CD99L2, CDC27, CDCP1, CDH1, CDH15, CDH17, CDH2, CDH3, CDH5, CDH6, CDHR2, CDHR5, CDKN1A, CDNF, CDON, CDSN, CEACAM1, CEACAM3, CEACAM5, CEACAM8, CERT1, CES1, CES2, CETN2, CFC1, CFHR5, CGA, CGB3, CHI3L1, CHIT1, CHL1, CHRDL2, CKAP4, CLEC10A, CLEC11A, CLEC14A, CLEC1A, CLEC1B, CLEC4A, CLEC4C, CLEC4D, CLEC4G, CLEC5A, CLEC6A, CLEC7A, CLIP2, CLMP, CLSPN, CLSTN1, CLSTN2, CLSTN3, CLUL1, CNDP1, CNPY2, CNTN1, CNTN2, CNTN4, CNTN5, CNTNAP2, COCH, COL18A1, COL1A1, COL4A1, COL9A1, COLEC12, COMP, COMT, CPA1, CPA2, CPB1, CPE, CPM, CPVL, CPXM1, CR2, CRADD, CRELD2, CRH, CRHBP, CRIM1, CRIP2, CRIPTO, CRISP2, CRKL, CRNN, CRTAC1, CRTAM, CRX, CSF1, CSF2RA, CSNK1D, CST3, CST5, CST6, CSTB, CTF1, CTRC, CTSC, CTSD, CTSF, CTSH, CTSL, CTSO, CTSS, CTSV, CTSZ, CX3CL1, CXADR, CXCL1, CXCL10, CXCL11, CXCL12, CXCL13, CXCL14, CXCL16, CXCL5, CXCL6, CXCL8, CXCL9, DAB2, DAG1, DAPP1, DCBLD2, DCN, DCTN1, DCTN2, DCTPP1, DDAH1, DDC, DDR1, DECR1, DEFA1, DEFB4A, DFFA, DGKZ, DIABLO, DKK3, DKKL1, DLK1, DLL1, DNAJB1, DNER, DPEP1, DPEP2, DPP10, DPP4, DPP6, DPP7, DRAXIN, DRG2, DSC2, DSG3, DSG4, DUSP3, ECE1, EDA2R, EDAR, EDIL3, EFEMP1, EFNA4, EGF, EGFL7, EGFR, EGLN1, EIF4B, EIF4G1, EIF5A, ELOA, ENAH, ENG, ENO2, ENPP2, ENPP7, ENTPD2, ENTPD5, ENTPD6, EPHA10, EPHA2, EPHB4, EPHB6, EPO, ERBB2, ERBB3, ERBB4, ERBIN, EREG, ERP44, ESAM, ESM1, EZR, F11, F7, FABP2, FABP4, FABP9, FADD, FAM3B, FAM3C, FAP, FAS, FASLG, FBP1, FCAR, FCER2, FCGR2A, FCGR3B, FCN2, FCRL1, FCRL3, FCRL5, FCRL6, FCRLB, FES, FETUB, FGF19, FGF2, FGFBP1, FGFR2, FGR, FHIT, FKBP1B, FKBP4, FKBP5, FKBP7, FLI1, FLRT2, FLT1, FLT3, FLT4, FOLR1, FOLR2, FOLR3, FOSB, FOXO1, FOXO3, FRZB, FSTL3, FUCA1, FURIN, FUS, FUT8, FXYD5, GAL, GALNT10, GALNT2, GALNT3, GALNT7, GAMT, GAS6, GBP2, GCG, GCNT1, GDF15, GDNF, GFER, GFRA2, GFRA3, GGA1, GGT5, GH2, GHRL, GKN1, GLB1, GLO1, GLRX, GNLY, GOPC, GP1BA, GP6, GPA33, GPC1, GPNMB, GRAP2, GRN, GSAP, GSTP1, GUSB, GZMA, GZMB, GZMH, HAGH, HAO1, HAVCR1, HAVCR2, HBQ1, HCLS1, HDGF, HEXA, HEXIM1, HGF, HLA-E, HMBS, HMOX1, HMOX2, HNMT, HPGDS, HS3ST3B1, HS6ST1, HSD11B1, HSP90B1, HSPB6, HSPG2, HTRA2, ICA1, ICAM1, ICAM2, ICAM3, ICAM4, ICOSLG, IDUA, IFI30, IFNG, IFNGR1, IFNGR2, IFNL1, IFNLR1, IGF1R, IGF2R, IGFBP1, IGFBP3, IGFBP6, IGFBP7, IGFBPL1, IGSF3, IKBKG, IKZF2, IL10, IL10RA, IL10RB, IL12B, IL12RB1, IL13, IL13RA1, IL15, IL16, IL17A, IL17C, IL17D, IL17F, IL17RA, IL17RB, IL18, IL1B, IL1R1, IL1R2, IL1RN, IL2, IL20RA, IL27, IL2RB, IL32, IL33, IL36R, IL3RA, IL4, IL4R, IL5, IL6, IL6R, IL7, IL7R, ILKAP, IMPA1, ING1, INHBC, INPP1, INPPL1, IQGAP2, IRAG2, IRAK1, IRAK4, IRF9, ISLR2, ITGA11, ITGA5, ITGA6, ITGAM, ITGAV, ITGB1, ITGB1BP1, ITGB1BP2, ITGB2, ITGB5, ITGB6, ITGB7, ITM2A, JAM2, JCHAIN, JUN, KAZALD1, KIFBP, KIR2DL3, KIR3DL1, KIRREL2, KIT, KITLG, KLB, KLK10, KLK11, KLK12, KLK13, KLK4, KLK6, KLRD1, KPNA1, KRT19, KYAT1, KYNU, L1CAM, LACTB2, LAG3, LAIR1, LAIR2, LAMA4, LAMP3, LAP3, LAT, LAT2, LAYN, LCN2, LEP, LEPR, LGALS7, LGMN, LHB, LIF, LIFR, LILRA5, LILRB1, LILRB2, LILRB4, LILRB5, LPL, LRIG1, LRP1, LRP11, LRRN1, LSP1, LTA, LTA4H, LTBP2, LTBP3, LTBR, LXN, LY75, LY9, LYAR, LYN, LYPD1, LYPD3, LYVE1, MAD1L1, MAEA, MAGED1, MANF, MANSC1, MAP2K6, MAP4K5, MAPT, MARCO, MASP1, MATN2, MATN3, MAX, MB, MBL2, MCFD2, MDGA1, MEGF9, MEP1B, MEPE, MERTK, MESD, MET, METAP1, METAP1D, METRNL, MFAP5, MFGE8, MGMT, MIA, MIF, MILR1, MLN, MMP10, MMP12, MMP2, MMP3, MMP7, MMP9, MOG, MPO, MRC2, MSLN, MSMB, MSR1, MVK, MYO9B, MYOC, NAA10, NAAA, NADK, NAMPT, NBL1, NBN, NCAM1, NCAN, NCF2, NCLN, NCR1, NCS1, NDRG1, NECTIN2, NECTIN4, NEFL, NELL1, NF2, NFATC1, NFATC3, NFKBIE, NGF, NID1, NID2, NINJ1, NMNAT1, NOMO1, NOS3, NOTCH1, NPDC1, NPM1, NPPB, NPPC, NPTXR, NPY, NQO2, NRP1, NRP2, NRTN, NT5C3A, NTF3, NTF4, NTRK2, NTRK3, NUB1, NUCB2, NUDT5, NXPH1, OMD, OMG, OPTC, OSM, OSMR, P4HB, PADI2, PAEP, PAG1, PAK4, PAM, PAMR1, PAPPA, PARK7, PARP1, PCDH1, PCDH17, PCOLCE, PCSK9, PDCD1, PDCD1LG2, PDGFC, PDGFRA, PDGFRB, PDP1, PEAR1, PEBP1, PECAM1, PFDN2, PFKM, PGF, PGLYRP1, PHOSPHO1, PI3, PIK3AP1, PILRA, PILRB, PLA2G10, PLA2G4A, PLA2G7, PLAUR, PLIN1, PLTP, PLXDC1, PLXNA4, PLXNB1, PLXNB2, PLXNB3, PMVK, PODXL, PODXL2, PON2, PON3, PPIB, PPM1B, PPP1R2, PPP1R9B, PPP3R1, PPY, PRCP, PRDX1, PRDX3, PRDX5, PRDX6, PREB, PRELP, PRKAB1, PRKCQ, PRKRA, PROC, PROK1, PRSS2, PRSS27, PRSS8, PRTFDC1, PRTG, PRTN3, PSG1, PSIP1, PSMA1, PSMD9, PSME1, PSPN, PTH1R, PTK7, PTN, PTP4A1, PTPN1, PTPN6, PTPRF, PTPRJ, PTPRM, PTPRS, PTS, PTX3, PVALB, PVR, PXN, QDPR, QPCT, RAB6A, RARRES1, RARRES2, RASA1, RASSF2, RBKS, RCOR1, REG1A, REG3A, REG4, RELT, REN, RET, RETN, RFNG, RGMA, RGMB, RGS8, RIGI, RNASE3, RNF31, ROBO1, ROBO2, ROR1, RP2, RPS6KB1, RRM2B, RSPO1, RSPO3, RTN4R, S100A11, S100A12, S100A16, S100A4, S100P, SAA4, SCAMP3, SCARA5, SCARB2, SCARF1, SCARF2, SCG2, SCGB1A1, SCGB3A1, SCGB3A2, SCGN, SCLY, SDC1, SDC4, SELE, SELL, SELP, SELPLG, SEMA3F, SEMA4C, SEMA7A, SEPTIN9, SERPINA12, SERPINA5, SERPINA7, SERPINA9, SERPINB6, SERPINB8, SEZ6L, SEZ6L2, SFRP1, SFTPA1, SFTPD, SH2B3, SH2D1A, SIGLEC1, SIGLEC10, SIGLEC6, SIGLEC7, SIRPB1, SIRT2, SIRT5, SIT1, SKAP1, SLAMF1, SLAMF7, SLAMF8, SLITRK2, SLITRK6, SMAD1, SMOC1, SMOC2, SMPD1, SNAP23, SNAP29, SNCG, SOD1, SOD2, SORCS2, SORT1, SOST, SPARC, SPARCL1, SPINK1, SPINK4, SPINK5, SPINT1, SPINT2, SPOCK1, SPON1, SPON2, SPP1, SPRY2, SRC, SRP14, SRPK2, SSC4D, ST3GAL1, ST6GAL1, STAMBP, STC1, STIP1, STK4, STX16, STX6, STX8, STXBP3, SULT1A1, SULT2A1, SUMF2, TACC3, TACSTD2, TAFA5, TANK, TBCB, TBL1X, TCL1A, TCL1B, TCN2, TDRKH, TEK, TF, TFF2, TFF3, TFPI, TFPI2, TGFA, TGFBI, TGFBR2, TGFBR3, TGM2, THBS2, THBS4, THOP1, THPO, TIE1, TIGAR, TIMD4, TIMP1, TIMP4, TINAGL1, TLR3, TMPRSS15, TMPRSS5, TMSB10, TNC, TNF, TNFAIP8, TNFRSF10A, TNFRSF10B, TNFRSF10C, TNFRSF11A, TNFRSF11B, TNFRSF12A, TNFRSF13B, TNFRSF13C, TNFRSF14, TNFRSF19, TNFRSF1A, TNFRSF1B, TNFRSF21, TNFRSF4, TNFRSF6B, TNFRSF9, TNFSF10, TNFSF11, TNFSF12, TNFSF13, TNFSF13B, TNFSF14, TNNI3, TNR, TNXB, TOP2B, TP53, TPMT, TPP1, TPPP3, TPSAB1, TPT1, TRAF2, TREM1, TREML2, TRIM21, TRIM5, TRRAP, TSHB, TSLP, TUBGCP5, TXLNA, TXNDC15, TXNDC5, TYMP, TYRO3, UBAC1, UBE2F, UMOD, UNC5C, USO1, USP8, VAMP5, VASH1, VASN, VAT1, VCAM1, VCAN, VEGFA, VEGFD, VIM, VMO1, VPS37A, VPS53, VSIG2, VSIG4, VSTM1, VWA1, VWC2, WAS, WASF1, WASF3, WFDC2, WFIKKN1, WFIKKN2, WIF1, WNT9A, WWP2, XCL1, XG, XPNPEP2, YES1, YTHDF3, ZBTB16, ZBTB17
